Paper: PMC3893467
Gene lists read by software from the paper's tables and supplementary files (Rummagene). Names were converted to human gene symbols, whatever the organism studied; row order is not kept.

Column: 2051-5960-1-45.nxml--Symbol
Caption: the clinical karyotype. Microarray analysis using 969 BAC clones covering 304 genetic loci on 4**1**  Genes related to development and function of nervous system within region of 1p36.21-1p36.33 deletionKLHL17HES4AGRNSCNN1DDVL1MXRA8VWA1MIB2MMP23BGNB1GABRDSKIPEX10PLCH2HES5TPRG1LTP73KCNAB2CHD5HES3ACOT7HES2ESPNPLEKG5
Genes (23): ACOT7 AGRN CHD5 DVL1 ESPN GABRD GNB1 HES2 HES3 HES4 HES5 KCNAB2 KLHL17 MIB2 MMP23B MXRA8 PEX10 PLCH2 SCNN1D SKI TP73 TPRG1L VWA1
